Source: Rummagene, which extracts columns of genes from supplementary tables. Genes are given as human symbols even where the study used another organism, and not in the table's order.

Genes (13): CERKL REST GRIN1 CXCR1 TRIM29 GSDMA TRPV4 SLC17A6 HAAO OLFM4 SLA2 A4GNT SNAP25
Column: fcimb-13-1067993.nxml--Gene_Symbol
Caption: have identified a list of genes that may have a role in resistance ( **Table 4**)  Candidate genes with possible roles in resistance/susceptibilityOLFM4GRIN1SNAP25SLC17A6RESTAvBD2AvBD10GSDMACERKLTRIM29A4GNTHAAOPERP1TRPV4CATH2CXCR1SLA2

Paper: PMC10011077
